Source: Rummagene, which extracts columns of genes from supplementary tables. Genes are given as human symbols even where the study used another organism, and not in the table's order.

Genes (14): TNNI3K, TMEM18, SEC16B, GPR61, FTO, MC4R, ADCY3, LMX1B, ELP3, OLFM4, TFAP2B, RAB27B, GNPDA2, FAIM2
Column: v1.xml-Table_1-Unnamed_0

Genes (15): SEC16B, ELP3, OLFM4, RAB27B, LMX1B, TNNI3K, ADAM23, FTO, TMEM18, TFAP2B, GNPDA2, GPR61, FAIM2, MC4R, ADCY3
Column: v1.xml-Table_2-Nearest_Gene

Paper: PMC6696926
